Paper: PMC6853320 (part 3 of 3)
Source: Rummagene, which extracts columns of genes from supplementary tables. Genes are given as human symbols even where the study used another organism, and not in the table's order.

Column: pone.0224891.s010.xlsx-D1_Pellet_Rerun_D1PR-Gene_Symbol
Caption: Protein raw data files.All protein raw data files generated from Dog 1 (D1).(XLSX)  Click here for additional data file
Genes (540): PGRMC1 SNX4 F2RL3 AARS1 NAP1L4 FERMT3 THBS1 GP9 CCT8 VPS26A UBE2O STXBP3 ACTBL2 ITGA2B CD226 EIF3E AP2A1 FGB PARK7 SLC44A1 EIF3A GNAQ RALB MYLK F13A1 TXNL1 FLNA IQGAP1 CAPZA2 ADAM10 PYGL VPS35 RNH1 TMEM109 HSPA2 HNRNPK MEMO1 GNAI2 GPX1 PRKCA RAP1B SZT2 GNPDA1 SERPINE1 ABI1 HSP90AB1 IMPA1 ARHGDIA ESYT1 UGP2 RAN HYOU1 EFHD2 SPTB SEPTIN11 PGD TPP1 STX4 SKIC8 TOM1 SERPINH1 ALDOA ATP5F1B GDI2 RTN4 ACTR1B COPS8 PSMA6 RAB10 COPE STXBP2 PDE5A PCBP3 ATL3 PDIA3 GLUD1 PSMC3 ETFB HAL NBEAL2 RAB7A CORO1A PHB1 PSMC2 DYNLL2 FLII CD5L ANXA11 LYZ CAPN1 RPN2 HSP90B1 C4BPA NRP1 ATP6V1A PSMC6 PRSS57 WDR1 STRADA PTPRJ DYNC1I2 RAB4A ACTC1 BTK YWHAH CAPZA1 ATP6V1D SLC4A1 RIBC2 MSH4 PRKACA LAP3 PFKP TPM4 RAP2B CDC42BPB FN1 YWHAB CCT5 ECM1 FBLN2 DCTN3 ATP2A3 CALR PSMD3 HSPE1 NMNAT3 OXCT1 EFNB1 ILK LTA4H ADCY6 PSMB3 EHBP1L1 PSMA2 PSMA3 RPN1 PCCB ITGA2 UNC13D LANCL1 NAPA SELP MAP4K4 COPB2 MLEC PIR ARPC1A EIF3F CD109 NANS BIN2 ACADS CD9 LMNA TKT GC DCTN2 GUCY1B1 PDCD6IP GMPR CP ATP1A1 ANGPT1 RAB1B RRAS NES STIM1 ACTG1 ENO1 CAP1 M6PR SLC16A7 ENDOD1 BCAP31 INPP5D PYGB GNB5 TUBA4A YWHAE PPP1CC SPTBN1 ANXA7 GLUL P4HB MICAL1 F5 NUB1 CTDSPL DOK2 FTH1 CCT3 IDH1 EIF3D CDC42 ACHE PPIA BZW1 CAPNS1 LAMP1 SH3GLB1 SLC44A2 STOM ITGB3 ATP2C1 SHMT2 NDRG3 PRKAR2B FHOD1 TUBA8 ACLY UBR4 CANX ANXA5 RAB11A PSMD2 ECHS1 RENBP EIF2S3 YIF1B TUBB3 COPG2 CD200 DNAJB11 PLEK PARVB SSC5D MTM1 PLG SNAP23 PIP4K2B NCKAP1 ATP6V0A1 VPS29 PLCG2 SPTA1 LY6G6C LTBP1 GSN ATP2A2 SEPTIN7 NBEA PKM CMTM6 GLG1 TMCC2 ARPC1B SERPINF2 NCK2 ITGB1 C3 ADA CFB AHSG PSMA1 NME1 GAPDH USP14 PSMD1 PLTP MDH1 RALA FCER1G ALB MFAP4 B2M GP6 CSK KALRN HSPD1 TIMP2 IGFALS LYN DYNC1LI1 JAM3 SERPINI1 MPO CPNE3 RAB14 VASP MOB2 HPSE YWHAQ CLTC IQGAP2 CD44 SLC25A6 PPP3CA NAP1L1 PTGR1 MTHFD1 PPIB PEAR1 KIF2A KPNB1 VARS1 GNB4 CBR3 LASP1 SUSD1 DOCK5 TIMP3 APOC3 SEPTIN6 CLASP1 CYRIB SRPRB CAPZB PSMD12 ITIH4 BLMH PSMC5 PDLIM1 EHD3 PSMB1 CAD RHOG TUBB6 ACTA1 THBS2 MAP2K2 RAB8A PDIA6 RAB5C SLC2A3 H2AZ2 DARS1 ATP1A3 PTP4A1 BIN1 FKBP4 ACOT7 EMILIN1 LY6G6F ETAA1 VWF CYFIP1 STAT3 CD63 SERPINE2 MYL6 RSU1 ATP5F1A FERMT2 PSMD11 AP1M1 PGK1 MSN CFL1 GRB2 DAPP1 RAC1 ALDH9A1 CCT6B PSME1 ZYX RASA3 ARPC5 TTYH3 CAT AHCY PPBP F11R ETFA PRDX1 FETUB GPD2 CNN2 MTPN XG FH SCAMP2 TWF1 RPS27A PDIA4 TJP2 EIF5A LIMS1 GUSB EXOC3L4 CA2 ARHGAP18 GANAB MYH9 PLP2 SEPTIN9 RPS3 FASN ACTR1A EEF1G YWHAZ ARRB1 HECTD3 PSMA7 PRKCD STIP1 ZZEF1 APOE TCP1 GDI1 PSMD5 SRI ICAM2 MVP C1QC SYTL4 DCTN1 MAP2K1 PECAM1 TUBB1 TPI1 GATM PAFAH1B1 PROS1 STK38 TRPC6 NID1 GSTK1 CAPN5 LTF HSP90AA1 FGA DCXR TUBB TAGLN2 CXCL12 PHB2 CD38 C5 RHOA PPP2CA HADHB CDC37 ACTN1 DNM2 AMPD2 HSPA5 STAT5A PSMB8 ANO6 SERPINA4 RAB27A P2RX1 LDHB MYL9 ERP29 SERPINA1 CS PSMD6 CCT2 PTGS1 PADI3 SND1 FLOT1 AP2M1 REXO2 MOB1B ACTR2 MTDH ARHGAP1 TPM1 PSMB4 PGR EIF4A1 CHMP6 RUVBL2 EML2 SRC HARS1 SPTAN1 FHL1 EIF3L GSTP1 AP1S1 JUP LGALS1 ATP6V1H TAOK3 GYS1 FBLN1 GSS KRT10 STK24 SHMT1 ARPC4 UBA1 TPM3 RTN3 HK1 PDCD10 SYTL2 MMRN1 CD47 ACO2 KRT24 GNB1 MYH10 GP1BA DNM1L NME2 HSD17B4 ATP6V1B2 FABP5 BSG VTN ARPC2 CLIC1 EHD4 AP1B1 VPS25 PDLIM5 VCP TIMP1 MAN2C1 TBXAS1 HSPA8 GSR TMOD3 YWHAG SOD2 FGG HSPA4 GPX3 MAPKAPK3 VCL SCAMP3 CORO1C ACAT1 EGF VAMP7 GP1BB MGST3 TGFB1 RASGRP2 DYNC1H1 SH3KBP1 ACTN4 GPI SNX9 PFKL
